Gene lists read by software from the paper's tables and supplementary files (Rummagene). Names were converted to human gene symbols, whatever the organism studied; row order is not kept.

Genes (216): COL10A1, FGFR2, HMCN1, COL13A1, COL6A2, CREB3L1, NCAM1, TIMP1, MMP23B, MMP2, COMP, DCN, SERPINF1, CCDC80, COL1A1, CST3, SEMA3B, S100A4, ITIH5, FBN1, VCAN, TPSB2, NID1, TNC, CTHRC1, COL5A3, S100A7, MATN2, S100A8, COL9A2, PRELP, COL27A1, COL3A1, MFAP5, COL12A1, NTNG1, SERPINB1, GPC4, LRRC15, OGN, APOE, MGP, PCOLCE, PDGFRB, COL5A1, RGCC, CHADL, SERPING1, MFAP2, COL18A1, THBS4, COL5A2, ACAN, ADAMTS14, MMP19, SOD3, ADAMTS10, BMP4, COL6A3, EGFL6, SSC5D, CTSB, C1QTNF5, FBLN2, SPARCL1, MXRA7, MXRA5, ANXA1, LAMB1, FBLN1, NPNT, HAPLN1, OMD, C1QB, ADAMTS20, MMP13, A2M, SERPINA3, C1QC, MDK, ANGPTL2, SMOC2, S100A10, PSAP, C1QTNF9B, COL15A1, S100A9, COL16A1, ECM1, LUM, LGALS9, MMP7, ADAMTS9, SMPD3, ITIH4, AMTN, MMP8, GPC1, TMEFF1, MMP11, TIMP3, WNT5B, ABI3BP, ENG, PEPD, ASPN, COL8A2, ADAMTS3, ANGPTL7, VWF, DPT, C1QTNF1, MMP28, C1QTNF7, CIITA, COL11A1, TGFB3, SDC2, C1QTNF6, CXCL12, EFEMP2, CASK, APLP1, COL26A1, LAMA4, IL7, P3H3, VIM, VSIR, ADAMTS1, SERPINA1, MFAP4, COL1A2, RCN3, ADAMTS4, SPARC, TPSAB1, F13A1, LOXL1, LAMA2, GREM1, THSD4, MMP9, CTSS, WNT4, MMP10, EDIL3, SPON1, RARRES2, NTN4, HTRA1, COLEC12, MRC2, SCARA3, CFP, C1QA, C1QTNF2, CTSG, AEBP1, ANXA11, EMILIN1, LTBP1, SERPINE2, CTSH, SFRP2, POSTN, IL6, ITGA2, WNT5A, WNT2, BMP7, EMILIN2, NAV2, ADAMTS2, SUCO, MMP12, SERPINB9, SRPX, P3H1, FBLN5, ANGPT1, NTNG2, FGL2, CLU, CTSL, FMOD, SERPINE1, PTPRZ1, TIMP2, BGN, MARCO, NPPC, GPC6, CLEC3B, MMP1, SLPI, MMP3, MARCOL, ITIH2, EMID1, COL6A1, GLDN, COL14A1, CILP, FCN1, NID2, TGM2, FAP, VWA1, SULF1, CTSK, COL8A1, CSTB, PTN, THBS2, RUNX1
Column: ijsc-15-4-415-supple-datasheet.xlsx-collagen-SYMBOL
Caption: plexiform ameloblastoma tissues were obtained after surgical procedures following appropriate informed consent from patients (**Supplementary file**)

Genes (60): MCRIP1, SPRY2, DAB2, CUL7, MSX1, HEY1, EPHA3, SERPINB3, ACVR1, GREM1, FOXF2, FOXC1, WNT4, GCNT2, BMP2, JAG1, TBX3, LEF1, ZNF750, FGFR2, NOTCH4, HGF, TGFB3, ZNF703, AKNA, COL1A1, IL6, FGFR1, SFRP2, TIAM1, SPRED1, IL1B, WNT2, SMAD4, HPN, HAS2, WWTR1, GSC, RGCC, SMAD2, GATA3, S100A4, TWIST1, IL17RD, BMP7, MDK, SPRY1, ENG, SMAD7, HEY2, RFLNB, SNAI1, BMP4, WNT5A, LDLRAD4, OLFM1, BAMBI, DDX5, PDPN, AXIN2
Column: ijsc-15-4-415-supple-datasheet.xlsx-EMT-SYMBOL
Caption: plexiform ameloblastoma tissues were obtained after surgical procedures following appropriate informed consent from patients (**Supplementary file**)

Genes (170): BCL3, EMILIN2, SPARC, POSTN, TNFRSF1B, ECM1, SLC2A10, MMP28, SPON1, ADAMTS7, BGN, FLOT1, COL5A3, FMOD, NTN4, LAMB1, DNAJB6, VWA1, COL18A1, MMP7, COL9A2, ADAMTS14, COL15A1, ENG, APLP1, COL3A1, HPN, COL10A1, APP, SPOCK2, MMP10, FBLN5, ADAMTS2, SMOC2, PCOLCE, PDPN, FBN1, MFAP4, ASPN, COMP, HAS2, NID2, MMP3, SFRP2, LAMA4, NPNT, BMP2, COL6A3, COL5A2, COL6A2, SULF1, FAP, CTHRC1, KLK5, KLK4, NTNG2, LOXL4, ELF3, FOXC2, PBXIP1, ANTXR1, EFEMP2, COL6A1, CRISPLD2, MUC4, BMP1, PDGFRA, LTBP1, CFLAR, ADAMTS3, COL12A1, QSOX1, MFAP2, HAS1, FOXF1, ADAMTS1, MMP1, MMP13, FOXF2, ANOS1, FGL2, NID1, SPINK5, CD4, SMPD3, MATN2, CYP1B1, CCDC80, TIE1, MFAP5, HAPLN1, WNT3A, PRELP, HMCN1, PRDX4, DDR2, CILP, ADAMTS17, ACAN, CHADL, MMP19, NTNG1, MMP12, EMILIN1, COL8A2, MIA, FBLN1, VCAN, CST3, MMP23B, COL13A1, MMP9, COL11A1, IL6, ECM2, MMP2, THSD4, LAMA2, COL5A1, MXRA5, CTSK, FBLN2, TPSAB1, COL14A1, NDNF, CTSS, SH3PXD2B, OLFML2B, ADAMTS9, LUM, TNF, LCP1, COL8A1, MMP11, LOXL1, COL1A1, CREB3L1, TNFRSF1A, CHI3L1, MGP, DPT, MMP8, FOXC1, RAMP2, EDIL3, LRP1, PTX3, OGN, ADAMTS10, THBS2, ADAMTS12, IBSP, ADAMTS4, TNC, COL1A2, DCN, CTSG, ABI3BP, ADAMTS20, SRPX, VWF, GREM1, EGFL6, WASHC1, RGCC, RUNX1, ANGPTL7, COL16A1, AEBP1, COL27A1
Column: ijsc-15-4-415-supple-datasheet.xlsx-ECM-SYMBOL
Caption: plexiform ameloblastoma tissues were obtained after surgical procedures following appropriate informed consent from patients (**Supplementary file**)

Paper: PMC9705150
